Source: Rummagene, which extracts columns of genes from supplementary tables. Genes are given as human symbols even where the study used another organism, and not in the table's order.

Genes (23): JDP2 BATF COQ6 GPATCH2L FLVCR2 TMED10 ACYP1 ISCA2 FAM161B VASH1 NPC2 ZNF410 FOS DLST VSX2 RPS6KL1 FCF1 LTBP2 AREL1 ZC2HC1C ERG28 ENTPD5 ALDH6A1
Column: 1479-7364-3-3-221-S3.PDF-286-C14orf43

Genes (21): EML5 TSHR POMT2 SPATA7 ANGEL1 PTPN21 VIPAS39 NGB CIPC ISM2 TTC8 AHSA1 SLIRP GALC GTF2A1 ADCK1 SPTLC2 SEL1L IRF2BPL GSTZ1 SNW1
Column: 1479-7364-3-3-221-S3.PDF-287-KIAA1036

Genes (22): CHGA UNC79 PPP4R3A TC2N RPS6KA5 DGLUCY MOAP1 GOLGA5 GON7 ITPK1 GPR68 TRIP11 UBR7 KCNK13 NDUFB1 RIN3 FOXN3 SLC24A4 TDP1 EFCAB11 ATXN3 PSMC1
Column: 1479-7364-3-3-221-S3.PDF-288-NM_018589_1

Genes (28): CCNK BDKRB1 BCL11B DICER1 SYNE3 SLC25A47 VRK1 PAPOLA YY1 SERPINA1 WARS1 DEGS2 GLRX5 IFI27L2 AK7 GSC SETD3 FAM181A DDX24 GSKIP EML1 EVL OTUB2 ASB2 SLC25A29 PPP4R4 IFI27L1 UNC79
Column: 1479-7364-3-3-221-S3.PDF-289-KIAA1409

Genes (22): ATP5MJ DYNC1H1 HSP90AA1 CLBA1 BAG5 XRCC3 MARK3 WDR20 INF2 TRAF3 PPP2R5C COA8 ADSS1 KLC1 JAG2 AKT1 PPP1R13B ZFYVE21 EIF5 CDCA4 CINP GPR132
Column: 1479-7364-3-3-221-S3.PDF-290-MGC4645

Genes (19): AVEN NOP10 PGBD4 CYFIP1 ARHGAP11A TUBGCP5 JAG2 CHRNA7 SLC12A6 MTA1 CRIP1 UBE3A HERC2 NUDT14 BRF1 APBA2 EMC7 KLF13 TEDC1
Column: 1479-7364-3-3-221-S3.PDF-291-JAG2

Genes (15): PPP1R14D RASGRP1 BAHD1 CHST14 DISP2 ZFYVE19 DLL4 KNL1 GCHFR BMF RAD51 VPS18 PLCB2 THBS1 BUB1B
Column: 1479-7364-3-3-221-S3.PDF-292-SPRED1

Genes (18): OIP5 RTF1 PLA2G4B ZNF106 SPTBN5 TYRO3 NUSAP1 TGM5 CAPN3 CCNDBP1 TTBK2 HAUS2 EHD4 EPB42 GANC SNAP23 INO80 PLA2G4D
Column: 1479-7364-3-3-221-S3.PDF-293-MGC4504

Genes (23): CATSPER2 SHC4 SEMA6D SERF2 TRIM69 SQOR EIF3J STRC COXFA4L3 ELL3 COPS2 CTDSPL2 DUOX1 GOLM2 DUOX2 AFG2B MFAP1 HYPK SLC24A5 GALK2 TP53BP1 B2M DUT
Column: 1479-7364-3-3-221-S3.PDF-294-TP53BP1

Genes (20): RAB27A SLC27A2 RSL24D1 ALDH1A2 CCNB2 MNS1 ONECUT1 GABPB2 GNB5 TRPM7 CYP19A1 CGNL1 AP4E1 TMOD2 TMOD3 RNF111 ADAM10 MAPK6 CCPG1 MYO5A
Column: 1479-7364-3-3-221-S3.PDF-295-ATP8B4

Genes (22): TPM1 VPS13C FOXB1 RAB8B RORA TRIP4 HERC1 DAPK2 USP3 ANXA2 PCLAF FBXL22 MYO1E BNIP2 RPS27L OAZ2 ICE2 SPG21 PPIB PIF1 PLEKHO2 SNX1
Column: 1479-7364-3-3-221-S3.PDF-296-LDHAL6B

Genes (21): CLPX DENND4A HACD3 PARP16 CILP PAQR5 SMAD6 CLN6 RAB11A PDCD7 CORO2B TLE3 KIF23 RASL12 MAP2K5 SMAD3 ANP32A FEM1B DPP8 MAP2K1 PIAS1
Column: 1479-7364-3-3-221-S3.PDF-297-OSTbeta

Genes (17): ARIH1 TLE3 PML HEXA SEMA7A SENP8 NEO1 NPTN BBS4 ADPGK PKM MYO9A STOML1 HCN4 PARP6 LOXL1 CELF6
Column: 1479-7364-3-3-221-S3.PDF-298-TLE3

Genes (15): SNUPN SIN3A SEMA7A FAM219B SCAMP2 CYP1A2 PPCDC CSK CYP1A1 MAN2C1 COMMD4 IMP3 MPI SCAMP5 UBL7
Column: 1479-7364-3-3-221-S3.PDF-299-SEMA7A

Genes (23): ARNT2 FAH RCN2 ZFAND6 CRABP1 BCL2A1 ISL2 TMED3 ADAMTS7 DNAJA4 HMG20A IREB2 CHRNA5 TMEM266 PSTPIP1 MTHFS CTSH TSPAN3 CIB2 TLNRD1 FBXO22 SKIC8 PSMA4
Column: 1479-7364-3-3-221-S3.PDF-300-MGC32065

Genes (16): BTBD1 ISG20 PDE8A MRPL46 ZSCAN2 RAMACL SEC11A ALPK3 AP3B2 NTRK3 STARD5 MEX3B IL16 ADAMTSL3 MRPS11 AKAP13
Column: 1479-7364-3-3-221-S3.PDF-301-IL16

Genes (14): FES CIB1 POLG MAN2A2 IQGAP1 AP3S2 PEX11A MESP1 SEMA4B RLBP1 MFGE8 HAPLN3 BLM ABHD2
Column: 1479-7364-3-3-221-S3.PDF-302-ISG20

Genes (16): PGAP6 POLR3K DECR2 ADAMTS17 TM2D3 LINS1 NPRL3 LUC7L SLCO3A1 IGF1R AXIN1 PCSK6 NR2F2 MPG CHSY1 SYNM
Column: 1479-7364-3-3-221-S3.PDF-303-MGC45386

Genes (11): MSLN CAPN15 PIGQ RPUSD1 RAB40C FBXL16 CIAO3 CHTF18 METRN RAB11FIP3 STUB1
Column: 1479-7364-3-3-221-S3.PDF-304-RAB11FIP3

Genes (20): RPS2 GNPTG MRPS34 IGFALS HAGH JPT2 NDUFB10 RPL3L NME3 NUBP2 MAPK8IP3 CACNA1H CLCN7 FAHD1 TPSG1 SPSB3 C1QTNF8 MSRB1 SOX8 TMEM204
Column: 1479-7364-3-3-221-S3.PDF-305-FLJ12681

Genes (21): PKD1 TRAF7 CASKIN1 ECI1 E4F1 NTHL1 ATP6V0C NTN3 NHERF2 NOXO1 MLST8 CCNF GFER AMDHD2 TBL3 KCTD5 TSC2 RAB26 PDPK1 ABCA3 RNPS1
Column: 1479-7364-3-3-221-S3.PDF-306-TBL3

Genes (22): SLX4 ZNF213 HCFC1R1 ZNF174 SRRM2 TFAP4 CLDN6 IFT38 TNFRSF12A TRAP1 ELOB ADCY9 PAQR4 PKMYT1 KREMEN2 PRSS22 PRSS21 ZNF263 ZSCAN32 MMP25 ZNF205 ZSCAN10
Column: 1479-7364-3-3-221-S3.PDF-307-MPN

Genes (18): EMP2 USP7 CIITA HMOX2 EEF2KMT DNAJA3 DEXI ABAT RBFOX1 PMM2 NUDT16L1 MGRN1 NMRAL1 GLYR1 CDIP1 GRIN2A ALG1 HAPSTR1
Column: 1479-7364-3-3-221-S3.PDF-308-GLIS2

Genes (16): MRTFB PARN NOMO2 SOCS1 NDE1 ZC3H7A BFAR NTAN1 GSPT1 CCP110 DEXI GDE1 LITAF SMG1 SNN XYLT1
Column: 1479-7364-3-3-221-S3.PDF-309-DEXI

Genes (17): AQP8 THUMPD1 LCMT1 COG7 SCNN1G PRKCB POLR3E GPRC5B IGSF6 UMOD RBBP6 GP2 PLK1 METTL9 EEF2K UQCRC2 GGA2
Column: 1479-7364-3-3-221-S3.PDF-310-GPRC5B

Genes (13): ATXN2L CLN3 XPO6 EIF3C SPN GTF3C1 APOBR SULT1A1 ATP2A1 IL21R LAT SPNS1 SULT1A2
Column: 1479-7364-3-3-221-S3.PDF-311-FLJ13798

Genes (12): CORO1A TAOK2 MAZ TBX6 MVP KIF22 DOC2A ALDOA CDIPT MAPK3 KCTD13 HIRIP3
Column: 1479-7364-3-3-221-S3.PDF-312-FLJ35681

Genes (11): HSD3B7 BCL7C RNF40 FBRS PHKG2 STX4 DCTPP1 STX1B SEPHS2 CTF1 FBXL19
Column: 1479-7364-3-3-221-S3.PDF-313-LOC51333

Genes (17): BCKDK SHCBP1 VPS35 PHKB ZNF267 ARMC5 PYDC1 DNAJA2 ITGAX FUS ITFG1 ORC6 PYCARD NETO2 VKORC1 AHSP GPT2
Column: 1479-7364-3-3-221-S3.PDF-314-FLJ13479

Genes (20): MT1X MT1E HERPUD1 SNX20 CES1 AMFR AKTIP CPNE2 SLC12A3 PSME3IP1 MT2A NUP93 NOD2 MT1A NKD1 MT3 TENT4B N4BP1 BRD7 ZNF423
Column: 1479-7364-3-3-221-S3.PDF-315-CDA08

Genes (12): KATNB1 PLLP PSME3IP1 ADGRG1 CFAP263 ARL2BP DOK4 CFAP20 POLR2C ADGRG3 MMP15 CSNK2A2
Column: 1479-7364-3-3-221-S3.PDF-316-NIP30

Genes (18): TK2 TMEM208 TRADD SLC9A5 DYNC1LI2 CMTM2 CIAO2B GOT2 CKLF CES2 CDH11 RRAD PDP2 CMTM4 CBFB FBXL8 ELMO3 NAE1
Column: 1479-7364-3-3-221-S3.PDF-317-KIAA1007

Genes (16): TSNAXIP1 CTCF PARD6A NRN1L CTRL RANBP10 SLC9A5 PSMB10 HSD11B2 ACD PSKH1 ZDHHC1 ATP6V0D1 EDC4 FHOD1 NUTF2
Column: 1479-7364-3-3-221-S3.PDF-318-SLC9A5

Genes (25): PSMB10 WWP2 PRMT7 ST3GAL2 DDX19B LCAT AP1G1 NOB1 NFAT5 EXOSC6 SMPD3 ZNF23 SNTB2 AARS1 TERF2 UTP4 PLA2G15 HAS3 PDF FCSK NFATC3 SF3B3 SLC12A4 DPEP2 COG8
Column: 1479-7364-3-3-221-S3.PDF-319-PSMB10

Genes (21): CHST5 ZNRF1 MAF CENPN AP1G1 DYNLRB2 GABARAPL2 HPR GLG1 CHST6 HP FA2H LDHD MON1B KARS1 PSMD7 TXNL4B TERF2IP WWOX CDYL2 ZFP1
Column: 1479-7364-3-3-221-S3.PDF-320-AP1G1

Genes (16): BCO1 CMC2 GAN OSGIN1 MLYCD NECAB2 GSE1 MPHOSPH6 GINS2 USP10 CMIP KCNG4 PLCG2 COTL1 MEAK7 MBTPS1
Column: 1479-7364-3-3-221-S3.PDF-321-BM039

Genes (13): ZCCHC14 GINS2 BANP RNF166 IRF8 SLC7A5 ZFPM1 IL17C FBXO31 MAP1LC3B CYBA KLHDC4 MVD
Column: 1479-7364-3-3-221-S3.PDF-322-Pfs2

Genes (13): CDT1 SPG7 CBFA2T3 TRAPPC2L PIEZO1 GALNS APRT CDH15 CHMP1A VPS9D1 CPNE7 RPL13 DPEP1
Column: 1479-7364-3-3-221-S3.PDF-323-FLJ45121

Genes (11): ABR TIMM22 NXN YWHAE TRARG1 MYO1C VPS9D1 GLOD4 DRC4 GEMIN4 RPH3AL
Column: 1479-7364-3-3-221-S3.PDF-324-C16orf7

Genes (12): SRR RPA1 CAMKK1 MNT SCARF1 ASPA PITPNA TRPV1 SHPK DPH1 TRPV3 CTNS
Column: 1479-7364-3-3-221-S3.PDF-325-SKIP

Genes (14): SLC25A11 MYBBP1A ZZEF1 UBE2G1 ZMYND15 ENO3 CHRNE ANKFY1 RNF167 ATP2A3 ARRB2 SPAG7 MINK1 PSMB6
Column: 1479-7364-3-3-221-S3.PDF-326-ATP2A3

Genes (19): DHX33 MIS12 TXNDC17 SCIMP CAMTA2 XAF1 KIF1C RABEP1 ACADVL AIPL1 DERL2 NUP88 SLC16A11 MED31 TEKT1 INCA1 BCL6B NLRP1 C1QBP
Column: 1479-7364-3-3-221-S3.PDF-327-CAMTA2

Genes (14): NLGN2 ELP5 GABARAP DVL2 CLDN7 EIF5A FGF11 GPS2 CTDNEP1 SLC2A4 DLG4 PLSCR3 YBX2 ACAP1
Column: 1479-7364-3-3-221-S3.PDF-328-ACADVL

Genes (16): POLR2A ZBTB4 ALOXE3 SOX15 SENP3 TRAPPC1 GUCY2D FGF11 TNFSF13 ATP1B2 TP53 CNTROB EIF4A1 CHRNB1 PER1 FXR2
Column: 1479-7364-3-3-221-S3.PDF-329-FGF11

Genes (17): NTN1 PER1 AURKB MAP2K4 MYH3 ELAC2 STX8 RANGRF RCVRN PFAS HS3ST3B1 NDEL1 PIK3R5 ADPRM MYH10 SCO1 DNAH9
Column: 1479-7364-3-3-221-S3.PDF-330-PER1

Genes (19): SREBF1 ZNF286A TRIM16 DRG2 PEMT MPRIP PMP22 ADORA2B TRPV2 RAI1 PIGL HS3ST3B1 ZNF624 NCOR1 COPS3 ATPAF2 TTC19 CENPV FLCN
Column: 1479-7364-3-3-221-S3.PDF-331-HS3ST3B1

Genes (15): MIEF2 SMCR8 GRAP EPN2 PRPSAP2 ALDH3A2 MFAP4 TVP23B FLII MAPK7 AKAP10 TOP3A LLGL1 B9D1 SHMT1
Column: 1479-7364-3-3-221-S3.PDF-332-DRG2

Genes (19): SLC13A2 TMEM11 VMA12 RAB34 MAP2K3 FLOT2 FOXN1 TRAF4 POLDIP2 TMEM97 WSB1 VTN NLK UNC119 SDF2 TNFAIP1 KCNJ12 ALDOC PIGS
Column: 1479-7364-3-3-221-S3.PDF-333-AKAP10

Genes (21): SLC6A4 TAOK1 RHOT1 RAB11FIP4 CRYBA1 RNF135 BLMH COPRS MYO18A UTP6 SEZ6 NF1 GIT1 CPD PHF12 CRLF3 GOSR1 EVI2A SUZ12 CORO6 ADAP2
Column: 1479-7364-3-3-221-S3.PDF-334-MGC23280

Genes (24): CDK5R1 TAF15 AP2B1 AATF ZNHIT3 CCL3 PSMD11 CCL14 RAD51D SPACA3 LHX1 PEX12 C17orf75 LIG3 ZNF207 CCT6B ASIC2 RFFL LYZL6 MYO19 PIGW GGNBP2 CCL18 CCL3L1
Column: 1479-7364-3-3-221-S3.PDF-335-RHOT1

Genes (24): RPL19 SRCIN1 MRPL45 CDK12 STARD3 PIP4K2B ERBB2 PSMB3 TCAP PNMT DUSP14 DDX52 PGAP3 PLXDC1 PPP1R1B HNF1B TADA2A CACNB1 TBC1D3 SYNRG RPL23 PCGF2 LASP1 FBXL20
Column: 1479-7364-3-3-221-S3.PDF-336-AATF

Genes (30): IKZF3 KRTAP4-1 KRT9 ORMDL3 KRT17 SMARCE1 KRT14 ACLY KLHL10 KRTAP1-3 PSMD3 KRTAP3-2 JUP FKBP10 CASC3 ZPBP2 THRA TOP2A HAP1 KLHL11 RAPGEFL1 MED24 IGFBP4 NR1D1 CSF3 KRT28 GSDMA KRT33B RARA KRT15
Column: 1479-7364-3-3-221-S3.PDF-337-C17orf37

Genes (22): KCNH4 STAT3 MLX TUBG1 DNAJC7 ACLY CCR10 CNP PSMC3IP STAT5B NKIRAS2 NAGLU RAB5C KAT2A RAMP2 EZH1 STAT5A TUBG2 HSD17B1 ATP6V0A1 DHX58 CNTNAP1
Column: 1479-7364-3-3-221-S3.PDF-338-ACLY

Genes (17): ASB16 AOC2 BRCA1 DHX8 RPL27 MPP3 DUSP3 VAT1 ARL4D SOST HDAC5 MPP2 G6PC3 BECN1 ETV4 CD300LG PYY
Column: 1479-7364-3-3-221-S3.PDF-339-FLJ40137

Genes (16): C1QL1 MAP3K14 PLCD3 PLEKHM1 NSF ARHGAP27 FMNL1 NMT1 GFAP GRN ACBD4 EFTUD2 MAPT SLC25A39 UBTF WNT3
Column: 1479-7364-3-3-221-S3.PDF-340-UBTF

Genes (23): TBX21 PNPO SKAP1 HOXB13 OSBPL7 SNX11 HOXB4 HOXB7 HOXB3 HOXB8 SCRN2 SP2 CALCOCO2 KPNB1 CBX1 HOXB2 CDK5RAP3 MRPL10 HOXB6 ATP5MC1 MYL4 NFE2L1 HOXB5
Column: 1479-7364-3-3-221-S3.PDF-341-GOSR2

Genes (17): XYLT2 GNGT2 PHB1 B4GALNT2 SLC35B1 KAT7 PDK2 EME1 ABI3 SGCA ATP5MC1 IGF2BP1 ITGA3 DLX4 MRPL27 PHOSPHO1 DLX3
Column: 1479-7364-3-3-221-S3.PDF-342-ATP5G1

Genes (15): CACNA1G LRRC59 SPAG9 COX11 LUC7L3 STXBP4 MBTD1 HLF MYCBPAP NME2 ABCC3 SPATA20 WFIKKN2 TOB1 UTP18
Column: 1479-7364-3-3-221-S3.PDF-343-MRPL27

Genes (15): MRPS23 TEX14 DYNLL2 VEZF1 TSPOAP1 MSI2 SRSF1 TRIM25 AKAP1 LPO SEPTIN4 TRIM37 COIL MTMR4 SUPT4H1
Column: 1479-7364-3-3-221-S3.PDF-344-FLJ10970

Genes (15): MAP3K3 CLTC DHX40 STRADA TBX2 TLK2 BRIP1 CYB561 PPM1D PSMC5 DDX42 USP32 MED13 BCAS3 SKA2
Column: 1479-7364-3-3-221-S3.PDF-345-TRIM37

Genes (20): DDX5 PRKAR1A ERN1 GH1 BPTF SMARCD2 PITPNC1 CD79B TEX2 FTSJ3 CSH2 GNA13 RGS9 SLC16A6 GH2 WIPI1 POLG2 AXIN2 SMURF2 SCN4A
Column: 1479-7364-3-3-221-S3.PDF-346-PSMC5

Genes (16): GRIN2C TTYH2 MTNAP1 CD300LB RPL38 CDC42EP4 DNAI2 SLC39A11 KCNJ2 FDXR FAM20A CD300A KCNJ16 ABCA5 MAP2K6 ABCA9
Column: 1479-7364-3-3-221-S3.PDF-347-PRKAR1A

Genes (24): WBP2 ARMC7 SLC25A19 SLC16A5 GRB2 H3-3B MRPL58 SUMO2 RECQL5 JPT1 ITGB4 CASKIN2 GALK1 SAP30BP LLGL2 USH1G GGA3 CDR2L TSEN54 MRPS7 ATP5PD MIF4GD ACOX1 UNC13D
Column: 1479-7364-3-3-221-S3.PDF-348-USH1G

Genes (14): ZACN SRSF2 TMC6 EVPL FOXJ1 AANAT SEC14L1 EXOC7 TMC8 SPHK1 CYGB GALR2 MGAT5B RHBDF2
Column: 1479-7364-3-3-221-S3.PDF-349-CDK3

Genes (17): CBX4 SLC26A11 SOCS3 USP36 TK1 TMC6 SGSH ENPP7 RNF213 SYNGR2 TIMP2 EIF4A3 TBC1D16 CARD14 PGS1 LGALS3BP CBX8
Column: 1479-7364-3-3-221-S3.PDF-350-EVER1

Genes (14): ACTG1 MAFG ANAPC11 HGS PYCR1 MRPL12 P4HB SLC25A10 TSPAN10 NPTX1 ARHGDIA PCYT2 FSCN2 SIRT7
Column: 1479-7364-3-3-221-S3.PDF-351-FLJ35220

Genes (10): SLC16A3 SECTM1 CSNK1D PYCR1 RAC3 ASPSCR1 DCXR GPS1 CD7 FASN
Column: 1479-7364-3-3-221-S3.PDF-352-PYCR1

Genes (13): USP14 WDR45B NARF THOC1 CLUL1 FOXK2 CETN1 LPIN2 FN3KRP RAB40B METTL4 TBCD NDC80
Column: 1479-7364-3-3-221-S3.PDF-353-MGC4368

Genes (20): APCDD1 CIDEA PSMG2 PRELID3A PPP4R1 LDLRAD4 SEH1L GNAL CHMP1B PTPN2 IMPA2 NDUFV2 MPPE1 CEP76 AFG3L2 VAPA MIMS1 ANKRD12 ZBTB14 ESCO1
Column: 1479-7364-3-3-221-S3.PDF-354-TGIF

Genes (27): B4GALT6 RPRD1A ZNF397 NPC1 RNF138 CABYR GATA6 ANKRD29 SLC39A6 TRAPPC8 CDH2 OSBPL1A INO80C CABLES1 MAPRE2 DSC3 C18orf21 RNF125 ZNF521 RMC1 RIOK3 TTC39C RBBP8 IMPACT ELP2 DSG4 SNRPD1
Column: 1479-7364-3-3-221-S3.PDF-355-EFO1

Genes (23): PSTPIP2 CXXC1 SMAD4 TPGS2 SMAD7 PIK3C3 SYT4 RPL17 ATP5F1A SLC14A1 MOCOS MBD2 POLI SMAD2 MRO HAUS1 MEX3C ACAA2 CTIF HDHD2 ST8SIA5 ELAC1 MBD1
Column: 1479-7364-3-3-221-S3.PDF-356-SLC39A6

Genes (18): VPS4B LMAN1 RNF152 PHLPP1 RAB27B ONECUT2 KDSR NEDD4L ZNF532 RAX PIGN CCDC68 BCL2 TNFRSF11A DSEL FECH MALT1 TXNL1
Column: 1479-7364-3-3-221-S3.PDF-357-MGC33382

Genes (9): CNDP2 CD226 ZNF407 DOK6 ATP9B PTGR3 FBXO15 TIMM21 ZNF236
Column: 1479-7364-3-3-221-S3.PDF-358-DOK5L

Genes (10): PARD6G MIER2 NFATC1 CDC34 ATP9B BSG SLC66A2 PLPP2 TXNL4A CTDP1
Column: 1479-7364-3-3-221-S3.PDF-359-ATP9B

Genes (27): MBD3 ATP5F1D WDR18 ARHGAP45 NDUFS7 TCF3 MED16 PRTN3 POLR2E MISP DAZAP1 CFD C19orf25 STK11 PTBP1 MEX3D CBARP FSTL3 BSG CIRBP PALM HCN2 RNF126 TMEM259 UQCR11 GAMT REEP6
Column: 1479-7364-3-3-221-S3.PDF-360-BSG

Genes (20): SPPL2B AP3D1 CSNK1G2 LSM7 MOB3A ZNF554 SF3A2 TIMM13 ZNF555 LMNB2 GNG7 IZUMO4 ATP8B3 OAZ1 TCF3 REXO1 MKNK2 GADD45B SGTA PLEKHJ1
Column: 1479-7364-3-3-221-S3.PDF-361-TCF3

Genes (20): TBXA2R S1PR4 NFIC GNA11 PIP5K1C MATK ZNF77 MFSD12 HMG20B GNA15 DAPK3 ZBTB7A FZR1 EEF2 PIAS4 ATCAY APBA3 TLE5 SIRT6 MAP2K2
Column: 1479-7364-3-3-221-S3.PDF-362-LOC126295

Genes (14): HSD11B1L ZNRF4 UBXN6 DPP9 MYDGF UHRF1 RPL36 MICOS13 FSD1 PLIN3 SAFB KDM4B CHAF1A FEM1A
Column: 1479-7364-3-3-221-S3.PDF-363-FLJ10374

Genes (15): CRB3 ALKBH7 RANBP3 DENND1C NDUFA11 RPL36 KHSRP TUBB RFX2 TRIP10 MLLT1 FUT6 LONP1 TNFSF14 SLC25A23
Column: 1479-7364-3-3-221-S3.PDF-364-RPL36

Genes (24): FCER2 MARCHF2 ZNF317 ZNF561 RPS28 NDUFA7 PEX11G MAP2K7 ADAMTS10 ELAVL1 ZNF558 CTXN1 STXBP2 TIMM44 PRAM1 INSR EVI5L MCOLN1 RAB11B CERS4 ZNF559 MYO1F SNAPC2 HNRNPM
Column: 1479-7364-3-3-221-S3.PDF-365-SH2D3A

Genes (18): ILF3 EIF3G TMED1 QTRT1 ICAM5 ZNF562 UBL5 DNMT1 TYK2 FBXL12 CDKN2D CDC37 ANGPTL6 ZNF561 DNM2 ATG4D OLFM2 PIN1
Column: 1479-7364-3-3-221-S3.PDF-366-ZNF561

Genes (22): ZNF490 PLPPR2 ZNF443 MAN2B1 CNN1 ZNF136 PRKCSH ZNF653 TSPAN16 ZNF69 EPOR ACP5 ELAVL3 ZNF563 ZNF20 ZNF440 ZNF491 ZNF433 SMARCA4 LDLR ZNF441 KANK2
Column: 1479-7364-3-3-221-S3.PDF-367-LOC90580

Genes (16): GET3 GCDH MAST1 RNASEH2A HOOK2 DNASE2 RTBDN TNPO2 DHPS PRDX2 KLF1 FBXW9 BEST2 MAN2B1 CALR JUNB
Column: 1479-7364-3-3-221-S3.PDF-368-MAN2B1

Genes (14): LYL1 ASF1B AKAP8 TECR GIPC1 C19orf53 HACL2 PRKACA NACC1 RFX1 PTGER1 IER2 PKN1 ADGRL1
Column: 1479-7364-3-3-221-S3.PDF-369-NFIX

Genes (21): SLC35E1 ABHD8 CALR3 USHBP1 SLC27A1 COLGALT1 CYP4F8 EPS15L1 AKAP8L KLF2 RAB8A CHERP GTPBP3 FCHO1 PGLS USE1 NIBAN3 BABAM1 CYP4F12 NR2F6 AP1M1
Column: 1479-7364-3-3-221-S3.PDF-370-AKAP8

Genes (18): KCNN1 COMP ELL CRTC1 RAB3A PGPEP1 IL12RB1 FKBP8 JUND TMEM59L ISYNA1 PIK3R2 IFI30 SSBP4 RPL18A PDE4C JAK3 ARRDC2
Column: 1479-7364-3-3-221-S3.PDF-371-INSL3

Genes (23): NDUFA13 ZNF431 ZNF43 HOMER3 HAPLN4 ZNF85 POP4 GMIP TM6SF2 COPE NR2C2AP ARMC6 UQCRFS1 LPAR2 NCAN ZNF93 ZNF91 ZNF101 SUGP2 ZNF257 TSSK6 SUGP1 ZNF100
Column: 1479-7364-3-3-221-S3.PDF-372-DDX49

Genes (17): GPATCH1 UBA2 PDCD5 ANKRD27 PLEKHF1 FXYD1 FXYD5 LSR HPN PEPD ZNF30 TSHZ3 CEBPG FXYD7 CCNE1 C19orf12 GPI
Column: 1479-7364-3-3-221-S3.PDF-373-POP4

Genes (22): U2AF1L4 ZNF146 COX6B1 TMEM147 NFKBID HCST WDR62 ZFP82 POLR2I CAPNS1 ZNF566 PSENEN USF2 KRTDAP ZNF565 KIRREL2 LRFN3 HSPB6 THAP8 LIN37 TBCB HAMP
Column: 1479-7364-3-3-221-S3.PDF-374-LISCH7

Genes (23): MAP4K1 ZNF461 KCNK6 ZNF566 ZNF567 LGALS4 HNRNPL ZNF569 ZNF607 ZNF875 SPINT2 PSMD8 ZNF382 CATSPERG GGN ZNF529 DPF1 ECH1 ZNF568 ZNF585B ZNF345 ZNF540 ZNF585A
Column: 1479-7364-3-3-221-S3.PDF-375-ZNF566

Genes (20): ZNF546 IFNL2 SUPT5H PSMC4 FBXO17 RPS16 NFKBIB ZFP36 FCGBP PAK4 FBL DYRK1B SARS2 AKT2 MAP3K10 SIRT2 PAF1 DLL3 HNRNPL MRPS12
Column: 1479-7364-3-3-221-S3.PDF-376-HNRPL

Genes (15): PRX BLVRB HIPK4 COQ8B PLD3 CYP2A13 SERTAD3 SPTBN4 EGLN2 ITPKC RAB4B NUMBL SNRPA SERTAD1 HNRNPUL1
Column: 1479-7364-3-3-221-S3.PDF-377-FLJ36888

Genes (18): MEGF8 CEACAM8 BCKDHA ARHGEF1 HNRNPUL1 ATP1A3 CEACAM1 PAFAH1B3 DEDD2 CEACAM5 ZNF526 TGFB1 LYPD3 ERF CIC GSK3A RPS19 RABAC1
Column: 1479-7364-3-3-221-S3.PDF-378-HNRPUL1

Genes (26): IRGC APOE CEACAM20 ZNF226 LYPD3 APOC1 CADM4 ZNF227 NECTIN2 ZNF223 ZNF180 RELB BCL3 ZNF576 GEMIN7 ZNF221 ZNF285 CLPTM1 ZNF155 ZNF225 ZNF235 PHLDB3 ZNF224 TOMM40 APOC2 KCNN4
Column: 1479-7364-3-3-221-S3.PDF-379-C4_4A

Genes (15): SNRPD2 KLC3 QPCTL EXOC3L2 CKM MARK4 ERCC2 FOSB EML2 ERCC1 NKPD1 OPA3 RTN2 POLR1G VASP
Column: 1479-7364-3-3-221-S3.PDF-380-GEMIN7

Genes (23): NAPA CCDC9 SLC1A5 NPAS1 PPP5C BBC3 SELENOW DHX34 SYMPK CABP5 SIX5 NOP53 SAE1 PRKD2 FOXA3 KPTN PTGIR C5AR1 SULT2A1 PLA2G4C RSPH6A FKRP IRF2BP1
Column: 1479-7364-3-3-221-S3.PDF-381-SNRPD2

Genes (16): FUT1 RPL18 CA11 DBP SPHK2 TULP2 PLEKHA4 CYTH2 HSD17B14 SYNGR4 GRWD1 BAX GRIN2D EMP3 CARD8 LIG1
Column: 1479-7364-3-3-221-S3.PDF-382-LOC374920

Genes (22): CGB5 TRPM4 LHB PPFIA3 FLT3LG SLC17A7 CD37 FTL RUVBL2 CGB2 DKKL1 TEAD2 GYS1 CGB7 RPL13A FCGRT LIN7B SLC6A16 SNRNP70 NOSIP PRRG2 RPS11
Column: 1479-7364-3-3-221-S3.PDF-383-FTL

Genes (17): IL4I1 CPT1C IRF3 RRAS PRMT1 AKT1S1 BCL2L12 MED25 ATF5 SPIB POLD1 TBC1D17 PTOV1 NAPSA VRK3 KCNC3 PNKP
Column: 1479-7364-3-3-221-S3.PDF-384-RRAS

Genes (24): CD33 SIGLECL1 ZNF610 ZNF613 ZNF331 SIGLEC7 KLK1 MYBPC2 ZNF432 ZNF350 ZNF480 JOSD2 MYADM ZNF600 KLK14 ZNF611 ZNF83 KLK8 ETFB KLK10 NLRP12 LIM2 KLK15 SIGLEC9
Column: 1479-7364-3-3-221-S3.PDF-385-SPIB

Genes (25): PPP1R12C LENG9 KIR2DS4 CNOT3 RPL28 PRKCG HSPBP1 TNNI3 IL11 EPS8L1 LENG1 OSCAR UBE2S LENG8 SYT5 COX6B2 PRPF31 LILRA3 LILRA2 TSEN34 MBOAT7 LAIR2 LILRA5 KMT5C NLRP7
Column: 1479-7364-3-3-221-S3.PDF-386-PRKCG

Genes (20): GALP NLRP11 ZNF547 ZNF586 ZNF256 ZNF552 ZNF580 ZNF543 ZNF17 ZNF444 ZNF550 ZNF581 CCDC106 C19orf18 ZNF211 ZNF583 U2AF2 NAT14 ZFP28 ZNF460
Column: 1479-7364-3-3-221-S3.PDF-387-FLJ23469

Genes (17): A1BG ZNF544 MZF1 RBCK1 SLC27A5 SOX12 ZNF8 ZNF497 CHMP2A ZNF132 ZSCAN22 UBE2M C20orf96 RPS5 ZNF324 NRSN2 TBC1D20
Column: 1479-7364-3-3-221-S3.PDF-388-FLJ12586

Genes (23): ATRN IDH3B NSFL1C SIRPA SNPH AP5S1 SRXN1 SIRPD PCED1A PTPRA ADISSP VPS16 MRPS26 CPXM1 FKBP1A DDRGK1 SPEF1 SDCBP2 NOP56 SIRPB2 ITPA TGM6 FAM110A
Column: 1479-7364-3-3-221-S3.PDF-389-CSNK2A1

Genes (21): TRMT6 LAMP5 JAG1 AP5S1 CHGB SLC23A2 TMEM230 SMOX PLCB1 PLCB4 PRND CDS2 CRLS1 TMX4 MKKS ANKEF1 RASSF2 BMP2 MCM8 PANK2 PCNA
Column: 1479-7364-3-3-221-S3.PDF-390-C20orf29

Genes (22): GGTLC1 KIF16B DZANK1 SLC24A3 SNX5 ZNF133 NKX2-2 KIZ CST3 NXT1 XRN2 DSTN CRNKL1 MGME1 FOXA2 BTBD3 ESF1 CST5 CFAP61 HARS2 POLR3F CD93
Column: 1479-7364-3-3-221-S3.PDF-391-BTBD3

Genes (30): PYGB DNMT3B ID1 ZNF337 NECAB3 PDRG1 C20orf144 APMAP BPIFB1 HCK SNTA1 COX4I2 REM1 ENTPD6 VSX1 CST7 KIF3B MAPRE1 ACSS1 NOL4L COMMD7 HM13 FOXS1 CCM2L BCL2L1 CDK5RAP1 PLAGL2 E2F1 POFUT1 TM9SF4
Column: 1479-7364-3-3-221-S3.PDF-392-CST7

Genes (27): RBL1 ASIP ZNF341 NDRG3 AAR2 DYNLRB1 EIF2S2 RAB5IF ROMO1 RALY CHMP4B SPAG4 TRPC4AP ACSS2 DLGAP4 SCAND1 PHF20 NCOA6 NFS1 GSS TGIF2 DSN1 SAMHD1 EDEM2 MAP1LC3A SLA2 TP53INP2
Column: 1479-7364-3-3-221-S3.PDF-393-E2F1

Genes (23): CHD6 VSTM2L RALGAPB ACTR5 LBP TGM2 DHX35 IFT52 OSER1 PTPRT BLCAP L3MBTL1 SACK1D TTI1 RPRD1B TTPAL JPH2 ZHX3 ADA PLCG1 CTNNBL1 TOX2 TOP1
Column: 1479-7364-3-3-221-S3.PDF-394-BLCAP

Genes (30): SLC35H1 STAU1 CDH22 ADA ACOT8 WFDC12 NCOA5 NEURL2 DBNDD2 UBE2C KCNK15 TNNC2 TOMM34 ZMYND8 MATN4 PCIF1 ELMO2 KCNS1 MMP9 PREX1 EYA2 RBPJL YWHAB SPATA25 DDX27 CSE1L PIGT STK4 KCNB1 WFDC3
Column: 1479-7364-3-3-221-S3.PDF-395-ADA

Genes (23): UBE2V1 VAPB BCAS1 SNAI1 TFAP2C NFATC2 CSTF1 RAE1 RTF2 SPATA2 CASS4 SLC9A8 CEBPB ZFP64 RAB22A AURKA STX16 BCAS4 RBM38 B4GALT5 PMEPA1 KCNG1 MOCS3
Column: 1479-7364-3-3-221-S3.PDF-396-KCNB1

Genes (20): PSMA7 NELFCD FAM217B EDN3 SLCO4A1 ATP5F1E CTSZ SS18L1 STX16 CDH4 SYCP2 PPP1R3D LAMA5 RPS21 LSM14B NPEPL1 CDH26 HRH3 GNAS OSBPL2
Column: 1479-7364-3-3-221-S3.PDF-397-STX16

Genes (15): STMN3 ZGPAT YTHDF1 COL9A3 PTK6 RTEL1 DIDO1 KCNQ2 TNFRSF6B MRGBP ARFRP1 GID8 HELZ2 CHRNA4 EEF1A2
Column: 1479-7364-3-3-221-S3.PDF-398-NM_152502_1

Genes (20): SOX18 ATP5PF GABPA C21orf91 ADAMTS5 APP RGS19 NCAM2 JAM2 DNAJC5 PRPF6 CXADR USP25 TCEA2 UCKL1 MRPL39 TPD52L2 LTN1 OPRL1 SLC2A4RG
Column: 1479-7364-3-3-221-S3.PDF-399-SLC2A4RG

Genes (26): KRTAP11-1 GRIK1 OLIG2 GART EPCIP CRYZL1 SCAF4 BACH1 SYNJ1 TMEM50B CFAP298 PAXBP1 MAP3K7CL ITSN1 DNAJC28 MRAP SOD1 IL10RB OLIG1 EVA1C CCT8 MIS18A TIAM1 ATP5PO SON IFNAR1
Column: 1479-7364-3-3-221-S3.PDF-400-ZNF294

Genes (22): FAM3B RUNX1 DYRK1A ETS2 HMGN1 KCNE2 SH3BGR PIGP TTC3 PSMG1 RCAN1 MX2 VPS26C CBR1 LCA5L PCP4 SETD4 BRWD1 SMIM11 ERG HLCS MORC3
Column: 1479-7364-3-3-221-S3.PDF-401-KCNE2

Genes (16): ABCG1 NDUFV3 CRYAA PKNOX1 HSF2BP CBS ZBTB21 C2CD2 TMPRSS2 RIPK4 SLC37A1 UMODL1 WDR4 U2AF1 UBASH3A TMPRSS3
Column: 1479-7364-3-3-221-S3.PDF-402-MX1

Genes (20): KRTAP12-2 CSTB KRTAP10-10 TSPEAR PTTG1IP KRTAP10-5 KRTAP12-3 HSF2BP SUMO3 KRTAP10-1 KRTAP10-4 PDXK ICOSLG TRAPPC10 ITGB2 AGPAT3 KRTAP12-4 GATD3 PFKL TRPM2
Column: 1479-7364-3-3-221-S3.PDF-403-HSF2BP

Genes (19): COL6A2 SLC19A1 USP18 TUBA8 C21orf58 LSS MCM3AP BCL2L13 SPATC1L BID HDHD5 FTCD ADARB1 COL18A1 POFUT2 PCNT ADA2 PCBP3 PEX26
Column: 1479-7364-3-3-221-S3.PDF-404-C21orf67

Genes (17): COMT RANBP1 ZDHHC8 GP1BB CDC45 ESS2 SEPTIN5 DGCR6 HIRA CLTCL1 CLDN5 DGCR2 UFD1 TRMT2A ARVCF TBX1 SLC25A1
Column: 1479-7364-3-3-221-S3.PDF-405-USP18

Genes (13): PPM1F PI4KA DGCR6L SCARF2 KLHL22 ZNF74 LZTR1 CRKL ZNF280B GNAZ SDF2L1 RAB36 SNAP29
Column: 1479-7364-3-3-221-S3.PDF-406-DGCR6L

Genes (19): MIF CABIN1 BCR GUCD1 GSTT2 CHCHD10 SMARCB1 CRYBB2 ZNF70 GSTT4 HPS4 GRK3 SNRPD3 ADORA2A RSPH14 DDT IGLL1 DERL3 GGT1
Column: 1479-7364-3-3-221-S3.PDF-407-RTDR1

Genes (21): TBC1D10A LIF MTMR3 EWSR1 RHBDD3 HSCB MTFP1 SEC14L2 XBP1 NF2 HPS4 TPST2 PITPNB THOC5 GAS2L1 KREMEN1 C22orf31 CRYBA4 MN1 GAL3ST1 SF3A1
Column: 1479-7364-3-3-221-S3.PDF-408-HPS4

Genes (15): YWHAH FBXO7 TCN2 TIMP3 SMTN DUSP18 DRG1 PES1 PATZ1 LIMK2 SLC5A1 PISD RTCB OSBP2 SLC35E4
Column: 1479-7364-3-3-221-S3.PDF-409-PES1

Genes (21): SH3BP1 RASD2 MCM5 PDXP NCF4 CYTH4 LARGE1 MB PVALB IFT27 APOL6 APOL1 SSTR3 GGA1 MFNG HMOX1 HMGXB4 APOL2 RAC2 TOM1 APOL3
Column: 1479-7364-3-3-221-S3.PDF-410-TIMP3

Genes (23): APOBEC3B PICK1 DDX17 CBY1 GTPBP1 C22orf23 GALR3 TRIOBP NPTXR SUN2 CBX6 APOBEC3C KCNJ4 POLR2F DMC1 APOBEC3G PLA2G6 APOBEC3F CBX7 MAFF DNAL4 SLC16A8 CSNK1E
Column: 1479-7364-3-3-221-S3.PDF-411-MGC3731

Genes (14): TEF SGSM3 TOB2 EP300 RANGAP1 RBX1 ATF4 SLC25A17 CSDC2 ZC3H7B PHF5A XRCC6 PDGFB MRTFA
Column: 1479-7364-3-3-221-S3.PDF-412-NM_203498_1

Genes (21): SERHL2 SEPTIN3 RIBC2 PARVG FBLN1 NDUFA6 POLDIP3 RTL6 SCUBE1 PACSIN2 UPK3A TSPO NFAM1 ARHGAP8 NUP50 TCF20 SMC1B ARFGAP3 TTLL1 SREBF2 BIK
Column: 1479-7364-3-3-221-S3.PDF-413-FLJ23584

Genes (12): TRMT1 PPARA BRD1 ALG12 PPP6R2 HDAC10 SELENOO GTSE1 TRABD CERK TBC1D22A TUBGCP6
Column: 1479-7364-3-3-221-S3.PDF-414-FLJ10945

Genes (22): PUDP PPP6R2 CHKB MIOX ARHGAP6 MSL3 CPT1B CLCN4 PPP2R3B NLGN4X SLC25A6 RABL2B TLR8 SCO2 SBF1 ARSA MAPK8IP2 PRKX TLR7 ASMT VCX TBL1X
Column: 1479-7364-3-3-221-S3.PDF-415-KIAA0685

Genes (20): TXLNG SYAP1 PHKA2 PIR TMSB4X RBBP7 RS1 BMX PDHA1 SCML1 ZRSR2 GRPR CA5B GEMIN8 PIGA AP1S2 VEGFD RAB9A CDKL5 REPS2
Column: 1479-7364-3-3-221-S3.PDF-416-TMSB4X

Genes (19): PTCHD1 POLA1 MBTPS2 CNKSR2 TASL PDK3 PCYT1B MAGEB10 FTHL17 PHEX SH3KBP1 SMS ZFX PRDX4 GK SAT1 EIF1AX BCLAF3 EIF2S3
Column: 1479-7364-3-3-221-S3.PDF-417-SH3KBP1

Genes (23): DYNLT3 RPGR MED14 FUNDC1 KDM6A SLC9A7 NDUFB11 PRRG1 DMD UBA1 BCOR JADE3 DDX3X RBM10 CASK OTC XK MAOB MID1IP1 ATP6AP2 MAOA CYBB TSPAN7
Column: 1479-7364-3-3-221-S3.PDF-418-DMD

Genes (20): RBM3 UXT PRAF2 TFE3 ZNF41 TIMP1 ZNF157 UBA1 HDAC6 ZNF81 SUV39H1 WDR13 TIMM17B EBP GRIPAP1 PIM2 PORCN CCDC120 ARAF SLC35A2
Column: 1479-7364-3-3-221-S3.PDF-419-UBE1

Genes (26): VCF2 MAGED2 PLP2 MAGED1 MAGEH1 AKAP4 PRICKLE3 FAM120C TSR2 NUDT10 HSD17B10 MAGED4 FOXP3 PHF8 GSPT2 APEX2 NUDT11 KLF8 CLCN5 KDM5C RIBC1 RRAGB SMC1A FAM156A CCDC22 CACNA1F
Column: 1479-7364-3-3-221-S3.PDF-420-PRAF2

Genes (23): EFNB1 EDA OGT TAF1 VSIG4 NONO SNX12 PIN4 ZC4H2 PJA1 CXCR3 IGBP1 NLGN3 ZMYM3 NALF2 MSN MTMR8 ING2 IL2RG ARR3 KIF4A FOXO4 UBQLN2
Column: 1479-7364-3-3-221-S3.PDF-421-KLF8

Genes (28): TSPAN6 NAP1L3 HNRNPH2 MAGEE1 ATP7A RLIM ARMCX6 CENPI TIMM8A BTK PGK1 PCDH11X ARMCX2 COX7B XKRX CITED1 ABCB7 ARMCX4 TRMT2B SLC16A2 PHKA1 ARMCX1 ARMCX3 ITM2A DIAPH2 CSTF2 HDX GPR174
Column: 1479-7364-3-3-221-S3.PDF-422-RPS4X

Genes (22): COL4A5 GPRASP3 MID2 BEX2 TCEAL1 TCEAL8 GUCY2F NRK PLP1 DNAAF6 ESX1 NXT2 BEX3 TCEAL3 TCEAL9 GPRASP1 RAB40A MORF4L2 GPRASP2 TSC22D3 PSMD10 PRPS1
Column: 1479-7364-3-3-221-S3.PDF-423-LOC401610

Genes (25): LHFPL1 XIAP RPL39 C1GALT1C1 RTL9 UPF3B PGRMC1 WDR44 NDUFA1 SASH3 AMOT ALG13 ZCCHC12 APLN PAK3 SEPTIN6 UBE2A IL13RA2 SLC25A5 PLS3 STAG2 LONRF3 ZDHHC9 DOCK11 AMMECR1
Column: 1479-7364-3-3-221-S3.PDF-424-AMMECR1

Genes (18): HTATSF1 SLC25A14 ELF4 AIFM1 BRS3 PHF6 ZNF449 FHL1 ZNF280C INTS6L RAB33A STK26 BCORL1 MOSPD1 GPC4 RTL8C RAP2C SLC9A6
Column: 1479-7364-3-3-221-S3.PDF-425-UTP14A

Genes (23): PLXNB3 TMEM185A GABRE CD40LG RBMX MTM1 CETN2 LDOC1 MTMR1 BCAP31 AFF2 ATP11C HTATSF1 EOLA1 CD99L2 PRRG3 NSDHL PNMA6A ATP2B3 PNMA3 FMR1 ABCD1 ZNF185
Column: 1479-7364-3-3-221-S3.PDF-426-HTATSF1

Genes (22): HCFC1 IKBKG RPL10 GAB3 FAM50A MPP1 EMD L1CAM DKC1 AVPR2 IDH3G UBL4A FAM3A RENBP G6PD MECP2 IRAK1 TMEM187 DNASE1L1 ARHGAP4 CTAG1A SSR4
Column: 1479-7364-3-3-221-S3.PDF-427-SSR4

Genes (22): PCDH11Y DAZ1 ASMT EIF1AY SLC25A6 PPP2R3B DAZ3 DDX3Y SPRY3 TMSB4Y CLIC2 UTY F8 RPS4Y1 TBL1Y SRY KDM5D VAMP7 RBMY1A1 HSFY1 MTCP1 BRCC3
Column: 1479-7364-3-3-221-S3.PDF-428-F8A

Paper: PMC2742312 (part 3 of 3)
